Paper: PMC3749965
Source: Rummagene, which extracts columns of genes from supplementary tables. Genes are given as human symbols even where the study used another organism, and not in the table's order.

Column: ppat.1003561.s010.xls-Sheet1-Gene_Symbol
Caption: Differentially expressed genes between the eight cell lines analyzed, showing the 355 genes with log-fold change >0.3 or <−0.3 between high and low permissive cells, and p-value<0.2 in correlation analysis with permissiveness over all 8 cell lines. The table gives log fold-changes for all 8 cell lines, as well as p-value of correlation for all genes.(XLS)  Click here for additional data file
Genes (343): A1BG, ABCD3, ACTR2, ADGRG7, ADH6, AGR2, AKIRIN2, ALPK2, AMMECR1, ANKRD7, AP1S3, APBB1IP, APOB, AQP11, ARHGDIA, ARSD, ASPNAT, ASTN2, ATG10, ATL3, ATP11B, AUTS2, BLTP3B, BRCC3, BRIP1, BUB1, C18orf54, C1orf53, C3orf70, CAB39L, CAND2, CASK, CASP2, CASP8, CAV2, CBX5, CCDC117, CCDC88A, CDC27, CDCA2, CDKN2AIP, CERS6, CHRM3, CHST11, COG3, COL9A3, COPA, CRACDL, CRISPLD1, CSTA, CTDSPL2, CTSE, CTSZ, CXCL5, CYP2B6, DCUN1D1, DDAH1, DHX9, DLG1, DNM1, DSG3, DUSP4, DUSP5, EFHD1, EIF5A, EMB, EMC1, EML4, ENPP4, EPAS1, EPCAM, EPDR1, EPRS1, ERAP1, ERP27, ESCO1, ESCO2, ETNK1, ETNPPL, EXOC4, EZR, FAM20A, FBXL17, FBXW11, FGD4, FGL1, FOXF2, FRMD3, FSCN1, FUS, FZD3, G3BP2, GAB1, GABRE, GALC, GASK1B, GLYATL1, GNL3L, GOPC, GOSR2, GPX8, GTF2I, GUCY1A1, H2AC11, H2BC21, H3C10, HACD1, HECTD1, HEPACAM2, HIP1, HNRNPH1, HOXA1, HP, HPR, HSPA4L, HTR2C, HYCC2, ICE2, IFI35, IFIT1, IFIT3, IFT27, IGF2BP3, IL17D, IL1RN, IL6R, IL6ST, ING3, INTS4, IQGAP1, IRAG2, ITGA1, JAK1, JCAD, KCNC4, KHDC4, KRT222, KRTAP19-1, LAMP1, LEF1, LFNG, LGR5, LHX2, LIMA1, LIMCH1, LPAR1, LRP12, LRRC31, LRRN1, LYRM7, MAFF, MANEA, MAP2, MAP3K2, MBNL1, MCL1, MCOLN3, MDFIC, MDM4, MFAP3, MGAM, MIA2, MID1, MIER3, MINAR1, MOB1A, MOCS2, MPP1, MROH2A, MRPL30, MTHFD2L, NAPB, NDRG2, NFATC1, NFATC2IP, NFIC, NGEF, NIPBL, NMRAL1, NOX4, NR3C2, NR5A2, NRG3, NRG4, NUP133, NUP43, OSMR, PAICS, PANX3, PARD6B, PCDH20, PCYOX1, PDGFRA, PEG10, PHACTR2, PHLDB2, PIK3CB, PIP5K1A, PITX2, PLA2G4A, PLEKHA2, PLK4, PLTP, POLR1F, POPDC1, PPFIBP1, PPP1R15A, PPP1R21, PPTC7, PRAP1, PRIM2, PRKAB2, PRKCD, PRLR, PSMA5, PSPC1, PTH2R, PUS10, RAB3C, RABGEF1, RALGPS2, RAPGEF2, RASSF9, RBBP4, RBBP9, REEP1, REEP3, RETSAT, RGS10, RHOB, RHOBTB3, RPS27, RPS27A, RPUSD3, RUNX1, RUNX2, RWDD2B, S100A10, S100P, SAMHD1, SAR1B, SCAMP1, SCARB2, SCYL2, SEC63, SEL1L, SEMA3F, SERPING1, SETD9, SGMS2, SH3RF3, SIAE, SKIC3, SKP2, SLC16A10, SLC16A14, SLC29A2, SLC2A10, SLC44A3, SLC6A16, SLC7A10, SMC3, SMCR8, SMPDL3B, SNX13, SORBS2, SORCS2, SOS2, SP1, SPA17, SPACA6, SPAST, SPECC1, SPOCK2, SQOR, SRSF11, STC2, STK4, STRN, STS, STYK1, SULF2, SULT1E1, SUPT16H, SUSD4, SVIL, SVOPL, SYT11, TAF15, TAF9B, TCEA1, TCIM, TCTA, TENM1, TENM2, TF, TFF2, TFG, TFRC, THBS4, THEM4, TIA1, TIMP3, TMC6, TMEM144, TMEM31, TMEM45B, TNFSF10, TNIK, TOR1AIP1, TPK1, TPR, TRIM23, TRUB1, TSPAN12, TUBB2B, UBE3C, UEVLD, UGT8, UHMK1, USP10, VANGL2, VCAM1, VCAN, VKORC1L1, VPS50, WDR59, WHRN, WWOX, YOD1, YTHDF3, ZBED1, ZBED4, ZBTB6, ZIC2, ZNF226, ZNF317, ZNF385B, ZNF512B, ZNF532, ZNF655, ZNF853, ZYG11B
